Paper: PMC5509546
Gene lists read by software from the paper's tables and supplementary files (Rummagene). Names were converted to human gene symbols, whatever the organism studied; row order is not kept.

Column: mmc6.xlsx-Core_haematozoan_orthologs-Gene_name
Caption: amino acid conservation, contribute more strongly to normal growth in P. berghei (Figures 5A–5C; **Table S6**)  Table S6. Phases at which P. berghei Genes Were Gained, with Phenotyping Data, Related to Figure 5This includes genes which are required for normal asexual blood stage growth and that belong to groups of orthologs acquired by the ancestral hematozoan, suggesting they may be important for the intraerythrocytic lifestyle of malaria parasites
Genes (293): TRAPPC3, UBE4B, NUF2, PRPF3, SNRPA, LCMT2, TRAP, CCT5, BNIP1, TIMM22, BUD31, WNT2, RIOK2, POLR2B, CYP24A1, NPLOC4, ZDHHC7, SF3A2, SUPT5H, GAR1, CCT2, ABCB4, PSMD3, LSM6, ERCC2, PANK1, CCT7, OXA1L, GMPS, PARK7, METAP2, COQ2, U2AF1, DBT, POLR2G, PPEF1, RPL36, TARS1, DHX15, IMP4, RFC1, ATRX, EXOSC1, PCK2, LSM4, WIPI1, ATXN3, CENPA, MAPK1, MCM6, CNOT9, BOP1, CCT6A, DHODH, POLR2E, DPYSL2, UBA2, RBX1, DMC1, EIF4A3, RAD50, TOP2A, GTF2H4, SRSF12, SUPV3L1, SEC61A1, PGM1, ABCE1, MBD5, TIMM44, GTF2H3, GATB, GGPS1, PAIP1, SF3B4, DDX39B, RPL31, SRP19, NELFA, SMC1A, LSM5, TOP3A, VPS29, PAM16, NUBP1, EXOSC4, ASL, MCM2, ADA2, DHX8, NFU1, MAS1, EIF3D, NDC80, HDAC1, WRN, TP53RK, SF1, ORC1, EIF4G1, DDX23, SLBP, DUSP12, NSF, RBM8A, CLK3, RPA2, POLR3B, POLR2A, UBE2N, CIAPIN1, HSPA1A, SMARCA1, LSM2, NCBP2, CWC22, EXOSC3, SDHA, MUS81, VPS45, ERCC4, MSH6, DGAT1, SAP18, RPLP1, HSPD1, UBE2I, SENP1, DDX5, AK1, DIS3, NFYB, MCM4, RPS27, GAPDH, RPL17, CLK1, RAB6A, SNRNP200, ZDHHC3, EIF3L, SF3B2, SUPT4H1, KDM1A, RPS2, DNM2, U2AF2, AP1M1, XAB2, GRWD1, MORN1, RFC4, RBM25, CPSF3, RPL32, EIF5, GBP2, COX11, SRP68, PRPF4, AGBL2, RPA1, CIAO1, EIF3K, PNP, RPS15, AKTIP, TIMM50, AHCY, RER1, SNRPF, VPS26A, TIMM17A, EIF3C, CRMP1, RFC5, MAK16, DDX52, PSMC4, PPP4C, CCT4, PIGM, DPAGT1, SF3B3, COQ3, U2SURP, CHD1, MCM7, FLVCR2, CETN1, CEP76, RPN2, BDP1, RRP9, BUD13, MED6, DHX9, POLR2J, EIF3I, SNRPG, USB1, PRPF31, KRR1, PARN, ORC2, RIOK1, SNRPD1, RPS24, POLR2I, APP, LRR1, SMC6, GARS1, NEK1, CTDSP1, USP14, MDH2, SOFU1, CDC40, DDX42, ALDOB, WDR12, CUL1, PIGK, SEC24A, SLC17A1, PLP1, EXOSC7, PRMT1, NUDC, PRPF18, PREB, UQCRB, COX5B, RPL37, UBC, NMNAT1, SF3B1, SRCAP, GPAA1, PRPF6, NMT1, RFC2, RFC3, RPN1, VPS53, GEMIN6, GK, RPS21, SEC63, VPS16, ZNF335, UBA1, PIGQ, PTH2, SMC5, KDELR1, PRPF8, PDCD11, RAB2A, RBM22, DDI1, BCKDHB, TPT1, MPHOSPH10, GCG, DKC1, PMS1, GLRX, PSMC2, KAT2A, PRPF19, WDR36, CETN2, FEN1, H2BC21, PABPC1, WDR26, DPH7, EIF3B, CCT3, VPS35, HAS1, MCM3, SRPK1, DDX27, KRI1, TAF10, BCKDHA, SNRPD2, COX19, DBR1, ARF1

Column: mmc4.xlsx-expressionphenotypes-Unnamed_2
Caption: See also Figures S2 and S3 and Tables S3 and **S4**  Table S4. P. berghei Genes Clustered by Expression Patterns, Related to Figure 2Conserved Plasmodium genes of unknown function which belong to the ookinete cluster (cluster 9), but have a barseq phenotype in asexual blood stages are highlighted and may be filtered in column L. The expression data were from RNA sequencing experiments reported by Otto et al. (2014)
Genes (388): DHX15, ALG14, CETN1, AP1M1, SMC5, COX5B, EIF3L, PRPF4, HPRT1, ADA, U2AF1, SENP3, RBX1, RIOK1, GLRX, VPS53, PSMC2, MCM6, CPSF3, EIF3D, BCKDHB, RPS2, CENPA, PPEF1, BUD13, CEP76, CLK1, CEP120, PDF, SECISBP2, CETN2, PRPF3, PIGO, EMC3, UBA1, ORC5, RPA3, VPS16, CS, DLX4, PLP1, CLK3, SMC1A, NMNAT1, DMC1, HDAC1, RPL17, CIAO1, SDHD, RFC1, HM13, RFC4, GAPDH, HACD1, DKC1, TAF10, PPP3R1, ANXA2, CPO, DDX23, PNP, EXOSC4, APP, PLVAP, MCM9, POLR2J, SRP72, ORC2, SRSF12, UBE2N, POLR2F, RAB2A, TSN, SF3B4, ZDHHC9, CFAP52, TKT, POR, NCBP2, UBE4B, DPAGT1, ALDOB, SLBP, PRPF18, GLTP, GCH1, RFC2, ORC1, PRMT1, KIN, ALAS1, TRAPPC8, COQ3, FEN1, ADA2, CNOT9, MCM2, DDX52, PCSK2, NFYB, OAT, PIGK, GARS1, SUPT5H, TARS1, OXA1L, PSMD3, TRAPPC3, BDP1, PAM16, MCM4, PGM2, TP53RK, COQ2, AHCY, BOP1, EIF4A3, GFM2, NFU1, LYRM4, MCM3, RAD50, CDC20, SAP18, PANK1, RIOK2, RBM22, TCF25, KDM1A, DHX9, SEC13, RFC3, SEPSECS, DPH2, RPL31, SF3B3, COX6B1, CUL1, ARV1, EIF4G1, USB1, GTF2H4, PIGM, GAK, CCT6A, ZDHHC3, SMARCA1, TOP2A, SUPV3L1, SNRPA, RER1, EMC4, SNRPD1, PALM, NEK1, DHX36, RPS24, NTF4, RPA2, POLR2G, NUDC, SF3A2, SRP68, DBT, DDX5, PCK2, CDC40, POLR2E, ATG3, FLVCR2, AHSA1, EIF5, H2BC21, WNT2, RPS20, MAK16, RBM8A, PMS1, RPL32, PARK7, PSD, GBP2, TPT1, PRPF19, HMGB4, SRPK2, AMT, ZDHHC8, TOP3A, HMBS, SSB, COQ4, ATP5IF1, GCG, SOD2, VPS26A, RPLP1, PSMC4, POP1, NMT1, HSPD1, ATG5, CCT4, GTF2H3, ABCB5, NDUFAB1, AK1, DPH7, EXOSC1, SRP19, MDH2, CTDSP1, ERCC2, SNRPD2, VPS45, RPL37, HSPA1A, PTH2, RPN1, KDELR1, COX11, SPO11, ABCG2, LCMT2, DDX42, TGS1, PRPF31, SENP1, VPS29, PIGH, UTP4, DLC1, TIMM10, HAS1, ATXN3, MRPL58, LSM6, LMF1, COX19, RPA1, ROM1, SRCAP, ERCC4, USP14, RBM25, DHODH, EIF3B, DDI1, VPS18, MCM7, ZDHHC7, DNMT1, PDX1, PARN, UFD1, NELFA, SDHC, POLR2I, SEC24A, CELF2, DDX39B, RPS15, MAPK1, MIF, U2AF2, TIMM44, SEC63, POLQ, NEK4, EIF3C, CCT7, TIMM17A, DIS3, AK2, CCR4, POLR3B, HAT1, ABCE1, PREB, EIF3K, RAB6A, NSF, SGMS1, CIAPIN1, MAS1, GGPS1, CCT3, SMPD2, SENP2, MORN1, GMPS, WDR36, CYP24A1, AQP2, TRAP, TIMM22, MYL12B, DUSP1, NUBP1, ALAD, SF3B2, EXOSC3, CWC22, CARM1, PPOX, CCT5, GAR1, PIKFYVE, UPF1, RPS27, SDHA, DDX51, GPAA1, GK, OSGEP, WRN, PDCD11, RPS21, HSP90B1, LGMN, SUB1, SUPT4H1, DBR1, SNRPG, NUF2, NPLOC4, DHX8, SF1, CCT2, MBD5, ABCB4, PRPF6, UBC, SMC6, UQCRB, GMDS, EXOSC7, SNRPF, PPP4C, GRWD1, SEC61A1, AKTIP, BNIP1, SMC3, BCKDHA, ZDHHC6, METAP2, SLC5A7, WIPI1, DUSP12, BUD31, DGAT1, WDR26, RFC5, SLC17A1, KAT2A, ATRX, LSM4, EMC1, SASS6, ASL, LSM5, VPS35, PGM1, LRR1, RRP9, MPHOSPH10, ZNF335, EIF3I, CTU2, IMP4, DNM2, ANAPC10, WDR12, DDX27, PABPC1, SPC25, MED6, ABCB6, LSM2, NDC80, ABCF1, KRR1, POLR2K, TMEM171, XAB2, CRIPT, UBE2I

Column: mmc3.xlsx-Mitochondrion-Name
Caption: See also Figures S2 and S3 and **Tables S3**  Table S3. Genes Clustered by Location or Function, Related to Figures 2, 4, 6, and S4
Genes (28): BCKDHA, UQCRB, COX19, HSPD1, TIMM50, GFM2, TIMM17A, COQ2, SDHA, COQ4, COX11, DHODH, ABCB6, COX6B1, DHX9, MRPL58, MAS1, TIMM44, LYRM4, COQ3, COX5B, PAM16, DBT, BCKDHB, NFU1, TIMM22, OXA1L, WNT2

Column: mmc3.xlsx-Ribosomal_and_drug_associated-Name
Caption: See also Figures S2 and S3 and **Tables S3**  Table S3. Genes Clustered by Location or Function, Related to Figures 2, 4, 6, and S4
Genes (15): WDR12, BOP1, GRWD1, RPS24, DHODH, RPS15, RPS21, GFM2, RPL32, RPL17, RPS27, NMT1, RPL31, RPL37, RPS2
